Gene lists read by software from the paper's tables and supplementary files (Rummagene). Names were converted to human gene symbols, whatever the organism studied; row order is not kept.

Genes (10): ACLY, HK2, TBP, EHHADH, FASN, ACOT8, ACOX2, HK1, ACAA1, SCD
Column: jciinsight-9-184396-s173.xlsx-Human_primers-Supplemental_Table_2_Human_primers_used_for_SYBR_qRT_PCR_analysis_of_gene_expression

Paper: PMC11623947
